Paper: PMC9611853
Gene lists read by software from the paper's tables and supplementary files (Rummagene). Names were converted to human gene symbols, whatever the organism studied; row order is not kept.

Column: nanomaterials-12-03570.nxml--Code
Caption: the range of 99.6 ± 0.9 to 464.3 ± 6.1 nm, as summarized in **Table 3**  The PS, PDI, ZP, and EE% of prepared niosomal formulation. Results are represented by mean ± SD (n = 3)F1F2F3F4F5F6F7F8F9F10F11F12
Genes (10): ATP5PF, F10, F11, F12, F2, F3, F5, F7, F8, F9
